Paper: PMC6701289
Source: Rummagene, which extracts columns of genes from supplementary tables. Genes are given as human symbols even where the study used another organism, and not in the table's order.

Column: fgene-10-00738.nxml--Gene_symbol
Caption: we selected the most important genes, that is, the top 10 genes, listed in **Table 3**  Top 10 features (genes) yielded by the MCFS methodIFFO1CDX1HSD17B11CHMP4CCLIP4PAX8GUCY2CMLANAF11RNR3C1
Genes (10): CDX1 CHMP4C CLIP4 F11R GUCY2C HSD17B11 IFFO1 MLANA NR3C1 PAX8
